Paper: PMC11003991 (part 3 of 3)
Gene lists read by software from the paper's tables and supplementary files (Rummagene). Names were converted to human gene symbols, whatever the organism studied; row order is not kept.

Column: 42003_2024_6066_MOESM8_ESM.xlsx-nodes_in_inserted_nw-Unnamed_2
Genes (376): A2M, ABCC8, ABCD1, ABCD2, ABL1, ACKR3, ACKR4, ADCYAP1, ADORA2B, ADRA2A, AGT, AIRE, AKAP12, AKAP8, ALOX5, ANXA1, APOA1, APOD, APP, APPL1, ARHGEF2, ARID5A, ARNT, ARRB1, ARRB2, ASB1, ATF4, ATG12, ATG5, AXL, B2M, BCL10, BCL3, BDNF, BGN, BID, BIRC7, BMP1, BMP4, BMPR1B, BMPR2, BRCA1, BTK, C1QBP, C3, C3AR1, CADM4, CARD11, CARD9, CASP3, CASP4, CASP8, CAV1, CCDC88A, CCDC88B, CCL2, CCL21, CCL25, CCL3L1, CCR5, CD28, CD2AP, CD36, CD3E, CD40, CD44, CD46, CD47, CD55, CD74, CD81, CD84, CEBPB, CEBPG, CFLAR, CHRDL1, CHRNA7, CHUK, CLU, CMTM3, CNOT7, CNTFR, COPS5, CRLF1, CSF1, CSF1R, CSF2RA, CSF2RB, CSF3R, CSK, CTF1, CUL3, CXCL10, CXCL12, CYBA, CYBB, CYLD, DAB2IP, DDX3X, DDX56, DHX36, DICER1, DLL1, EBI3, ECM1, EDN1, EFNA5, EIF2AK2, EIF2AK3, ELF4, EPHA2, EPHB2, EPOR, ERAP1, ERBIN, EZH2, EZR, F2, F2R, F3, FADD, FASLG, FCER1G, FCGR2B, FFAR2, FGF2, FGR, FKBP1A, FLOT1, FLT3, FN1, FURIN, FXR1, GAS6, GDF10, GDF11, GHR, GIGYF2, GIT1, GLMN, GPS2, GRB2, GRN, GSTP1, HDAC2, HDAC7, HGF, HK1, HLA-G, HMGB2, HOMER2, HOMER3, HRAS, HSP90AA1, HSP90AB1, HSPB1, IFI16, IFNAR2, IFNGR2, IL12RB1, IL13RA2, IL15RA, IL18RAP, IL1B, IL1R1, IL1R2, IL1RAP, IL1RN, IL23R, IL2RB, IL33, IL33R, IL4, IL4R, IL6ST, IL7R, INAVA, INHBA, INHBB, INPP5D, IRAK1, IRAK2, IRF1, IRF3, IRF4, IRF5, IRF7, IRF8, ISG15, ITCH, ITGA4, ITGB3, ITK, JAK2, KAT2A, KIT, KITLG, KLHL20, KLHL22, LAG3, LAPTM5, LEFTY2, LEP, LIFR, LPL, LTBP1, LTBP3, LTBP4, LURAP1, LY9, MACIR, MAP2K5, MAPK11, MAPK13, MAPK7, MAPKAPK2, MBP, MDK, MIF, MMP8, MYB, MYD88, NBL1, NDFIP1, NDRG2, NFKB1, NLRC3, NMI, NOD2, NOG, NOL3, NOS2, NR1H2, NR1H3, OSMR, OTUD4, P2RX7, PAFAH1B1, PANX1, PARK7, PDE4B, PELI1, PF4, PIK3CD, PIK3CG, PIK3R1, PLCB1, PLCG1, PLCG2, PLP2, PML, POLR3C, POLR3D, POLR3F, POU2F2, PRG2, PRKCQ, PRKCZ, PRKD2, PRKN, PRNP, PSEN1, PTAFR, PTGS2, PTPN2, PTPN22, PTPN6, PTPRC, PTPRJ, PYCARD, RAB1A, RAB2B, RABGEF1, RAC1, RASGRP1, RELA, RELB, RFTN1, RIGI, RIOK3, RIPK2, RNF185, RNF41, ROBO1, ROCK2, RORA, RPS6KA5, RUNX1, S100A13, SASH3, SCRIB, SELENOS, SEMA7A, SERPINE1, SERPINF2, SH2B3, SHARPIN, SIRPA, SIRT1, SLC7A5, SMAD3, SMAD6, SMURF1, SNX6, SORL1, SPATA2, SPHK1, SPP1, SPRED1, SPRED2, SPTBN1, SRC, STAP1, STAT1, STAT2, STAT3, STAT5B, SYK, SYT11, TAF9, TANK, TBK1, TCAP, TGFB1, TGFB3, TGFBR1, TGFBRAP1, TIA1, TICAM2, TIMP1, TIRAP, TLE5, TLR1, TLR2, TLR3, TLR4, TLR9, TNFRSF1A, TNFRSF1B, TNFRSF21, TNFSF12, TOLLIP, TOMM70, TRADD, TRAF1, TRAF2, TRAF4, TRAF5, TRAF6, TRAP1, TRIM27, TRIM32, TRIM37, TRIM6, TRIP6, TSKU, TTLL12, TWSG1, UBE2K, UFD1, USP15, VEGFA, VRK2, VSIR, WFIKKN2, WNT2B, WNT5B, WNT7A, XIAP, YARS1, ZBP1, ZBTB7B, ZC3HAV1, ZFP36, ZFPM1, ZP3

Column: 42003_2024_6066_MOESM8_ESM.xlsx-edges_in_inserted_nw-Unnamed_1
Genes (1444): A2M, AARS1, AATF, ABCC8, ABCD3, ABL1, ABLIM1, ABLIM3, ACACB, ACADVL, ACE2, ACIN1, ACKR4, ACTA1, ACTG1, ACTG2, ACTN1, ACTR8, ACVR1B, ACVR1C, ADAM10, ADAM19, ADAM23, ADAMTS1, ADAMTS4, ADAP1, ADCY8, ADCYAP1, ADGRB2, ADORA2B, ADRA2A, AGO4, AGT, AHCY, AIFM1, AIMP2, AIRE, AKAP6, AKAP8, AKT1, AKT2, AKT3, ALDOA, AMFR, ANAPC10, ANAPC5, ANGPTL3, ANKRD13A, ANKRD28, ANKS1B, ANTXR1, ANXA1, ANXA2, AP1B1, AP2A1, AP2M1, AP2S1, AP3B1, APAF1, APEX2, APIP, APOA1, APOD, APOE, APP, APPBP2, APTX, ARAF, ARF4, ARHGAP17, ARHGAP29, ARHGEF1, ARHGEF2, ARID3A, ARID4A, ARID4B, ARL1, ARNT, ARPC1A, ARPC2, ARPC4, ARPC5, ARRB1, ASAP1, ASCC2, ASF1B, ATAD3A, ATF1, ATF3, ATF4, ATG10, ATG12, ATG5, ATM, ATN1, ATP1A1, ATP2A2, ATP2A3, ATP5F1A, ATP5F1B, ATP5F1C, ATP5F1D, ATXN1, ATXN10, AXIN1, AXIN2, AXL, B2M, BAD, BAG2, BAG3, BAG4, BAG6, BARD1, BBS2, BBS4, BBS7, BCAR1, BCAR3, BCL10, BCL11B, BCL2A1, BCL2L1, BCL2L11, BCLAF1, BDNF, BEND3, BGN, BID, BIN1, BIRC2, BIRC3, BIRC7, BLNK, BMP1, BMP4, BMPR1B, BMPR2, BRAF, BRAP, BRCA1, BRCA2, BRMS1, BRPF3, BRWD1, BTK, BTRC, BUB3, BYSL, C1QBP, C3, C4A, C8orf33, CABIN1, CABLES2, CACNA1C, CACNA2D2, CAD, CADM4, CADPS2, CAMK2A, CAMK2D, CAPN1, CAPN2, CAPRIN1, CAPZA1, CAPZB, CARD11, CASP2, CASP3, CASP4, CASP7, CASP8, CASP9, CAST, CAT, CAV1, CAV2, CBLB, CBR1, CCDC85B, CCL2, CCL21, CCM2L, CCN2, CCNA1, CCNA2, CCND1, CCND2, CCND3, CCNE1, CCR5, CCT2, CCT3, CCT4, CCT6A, CCT7, CD22, CD247, CD27, CD2AP, CD36, CD3E, CD40, CD44, CD46, CD48, CD5, CD53, CD63, CD79A, CD79B, CD81, CD82, CD8A, CD9, CDC16, CDC20, CDC25A, CDC27, CDC40, CDCP1, CDH1, CDK1, CDK11A, CDK16, CDK5, CDK8, CDK9, CDKN1A, CDKN1B, CDYL, CEBPA, CEBPB, CEBPE, CEBPG, CEBPZ, CELA1, CEP126, CEP170, CEP63, CEP72, CFL1, CFL2, CFLAR, CGN, CHD3, CHD4, CHEK1, CHN1, CHRNA7, CHUK, CIT, CKAP4, CKB, CKMT1A, CLEC11A, CLEC3B, CLTA, CLTC, CLU, CMBL, CNKSR1, CNMD, CNOT7, CNP, CNTFR, CNTN2, COIL, COL1A1, COL1A2, COL2A1, COL5A1, COMMD1, COMMD7, COPB2, COPS5, CORO1B, CORO1C, CP, CPAP, CPB2, CPE, CPN1, CPNE4, CPSF6, CR2, CREBBP, CREBZF, CRK, CRLF1, CRYAB, CSDC2, CSE1L, CSF1, CSF1R, CSF2RA, CSF2RB, CSK, CSNK1A1, CSNK1G2, CSNK2B, CSTF2, CTBP1, CTBP2, CTCF, CTDP1, CTLA4, CTNNA1, CTR9, CTSB, CTSE, CTSG, CTTN, CUL1, CUL3, CUL4A, CUL7, CXCL12, CYBA, CYBB, CYFIP1, DAAM1, DAB2, DAB2IP, DAP3, DAPK1, DAXX, DBNL, DBT, DCAF7, DCTN1, DCTN2, DCUN1D1, DDB1, DDB2, DDOST, DDR1, DDX17, DDX39B, DDX3X, DDX5, DDX56, DENND2B, DERL1, DGKA, DGKZ, DHRS2, DICER1, DLD, DLG3, DLG4, DLGAP3, DLGAP4, DLL1, DLX4, DMAP1, DMBT1, DNAJA2, DNAJA3, DNAJB1, DNAJC3, DNAJC7, DNASE1L2, DNM1, DNM2, DNMT3B, DNPEP, DOCK2, DOCK7, DOK1, DOK2, DOK3, DSP, DTX1, DUSP10, DUSP15, DUSP3, DYNC1I1, DYNLL1, DYNLL2, EBI3, ECH1, EDF1, EDN1, EDNRB, EED, EEF1A1, EFNA2, EFNA3, EFNA5, EFNB1, EFS, EGF, EGFR, EHMT2, EIF2AK2, EIF2AK3, EIF2B3, EIF3A, EIF3B, EIF3C, EIF3E, EIF3M, EIF4A1, EIF4A2, EIF4A3, EIF4B, ELF2, ELF3, ELF4, ELP1, ELP2, ENAH, ENO2, EPAS1, EPB41L1, EPB41L2, EPB41L3, EPHA2, EPHA5, EPHB2, EPN2, EPOR, EPS8, ERAP1, ERAS, ERBB2, ERBB4, ERBIN, ERG28, ERLEC1, ERN1, ESR1, ETS2, EVL, EZH2, EZR, F11R, F2, F2R, FADD, FAF1, FAM107A, FAM110A, FANCC, FARSB, FAS, FASLG, FASTK, FASTKD4, FBLN2, FBXO33, FBXO4, FBXO7, FBXW7, FCER2, FCGR2B, FES, FFAR2, FGF1, FGF2, FGFR1, FGG, FGR, FHL2, FKBP1A, FKBP4, FKBP5, FLII, FLNA, FLNC, FLOT1, FLOT2, FLT3, FMOD, FMR1, FN1, FNTB, FOXO1, FURIN, FXR1, FXR2, FXYD6, FYB1, FYN, FZD9, G3BP2, GAB1, GAB2, GAB3, GABARAPL2, GABBR1, GABBR2, GAD1, GAS6, GAS7, GBP2, GCN1, GDF10, GDF11, GDI1, GFAP, GGA2, GHR, GIT1, GIT2, GJA1, GNA11, GNAI1, GNAI2, GNAO1, GNG11, GNS, GPRASP1, GPS1, GRAP, GRAP2, GRB10, GRB2, GRB7, GRIP2, GRK3, GRK5, GRK6, GRM1, GRM5, GRN, GRWD1, GSK3B, GSTM3, GSTP1, GTF2E1, GTF2F2, GTF2IRD1, GTF3C3, GTPBP3, GUSB, H1-0, H2AC17, H2AC20, H2AC21, H4C16, HABP4, HADHB, HBB, HBEGF, HCLS1, HDAC1, HDAC10, HDAC2, HDAC3, HDAC7, HDDC3, HDHD2, HEXA, HEYL, HGF, HGS, HIVEP3, HK1, HLA-G, HMG20B, HMGN1, HNF1A, HNRNPA2B1, HNRNPD, HNRNPF, HNRNPH1, HNRNPH2, HNRNPK, HNRNPR, HNRNPU, HNRNPUL1, HOMER2, HOMER3, HOPX, HOXA1, HRAS, HSBP1, HSP90AA1, HSP90AB1, HSPA1L, HSPA2, HSPA5, HSPA8, HSPB1, HTR2A, HTRA2, ID2, ID3, ID4, IFI16, IFI35, IFIT3, IFNAR2, IGFBP7, IGSF21, IGSF8, IKBKG, IKZF1, IKZF3, IL15RA, IL1B, IL1R1, IL1R2, IL1RAPL1, IL1RN, IL2RB, IL33, IL4, IL4R, IL6ST, ILF2, ILF3, ING4, INHBA, INHBB, INO80B, INPP4A, INPP5D, INSR, IPO5, IPO8, IQGAP1, IQGAP2, IRAK1, IRAK2, IRF2, IRF3, IRF4, IRF5, IRF7, IRS1, ITGA2B, ITGA3, ITGA4, ITGAL, ITGB1BP1, ITGB2, ITGB3, ITGB5, ITGB6, ITGB8, ITK, ITM2C, ITPR1, JAK2, JPH3, JUN, JUND, JUP, KALRN, KARS1, KAT2A, KAT2B, KBTBD7, KCNIP3, KCNJ11, KCNJ8, KCTD12, KDM1A, KDR, KHDRBS1, KIF13A, KIT, KITLG, KLHDC2, KLHL12, KLHL20, KLHL22, KLK3, KLK6, KPNA2, KPNA3, KRT1, KRT14, KRT16, KRT19, KRT6A, LAG3, LAMC2, LAPTM5, LAT, LCAT, LCK, LCP2, LDB1, LDHA, LDOC1, LEFTY2, LEP, LGALS3, LGALS3BP, LGALS4, LIFR, LIMA1, LLGL1, LLGL2, LMNA, LMNB1, LMO2, LMO7, LNX1, LPCAT1, LPL, LRIF1, LRP1B, LRP8, LRPAP1, LRPPRC, LRRC59, LTBP1, LTBP3, LTBR, LUC7L2, LURAP1, LUZP1, LY9, LYN, LYZ, MACIR, MAD1L1, MAF, MAN2A2, MAP1B, MAP2, MAP2K1, MAP2K4, MAP2K5, MAP3K1, MAP3K11, MAP3K14, MAP3K2, MAP3K3, MAP3K5, MAP3K8, MAP4K2, MAP7, MAPK1, MAPK10, MAPK11, MAPK13, MAPK15, MAPK3, MAPK7, MAPK8, MAPK8IP1, MAPKAPK2, MAPKAPK3, MAPKAPK5, MAPT, MATR3, MAX, MBD1, MBD2, MBP, MCCC1, MCCC2, MCL1, MCM3, MCM3AP, MCM6, MCRIP2, MDFI, MDH1, MDK, MDM2, MDM4, MED23, MED26, MEN1, METAP2, MICAL1, MIF, MKI67, MLH1, MME, MMP3, MMP8, MOS, MRM3, MRPS25, MSN, MST1R, MSX2, MTA1, MTA2, MTDH, MTF2, MTHFD1, MTIF2, MTPN, MYB, MYBBP1A, MYC, MYD88, MYH10, MYH14, MYH9, MYL12A, MYL6, MYO10, MYO1A, MYO1B, MYO1C, MYO6, NASP, NBL1, NCF1, NCF2, NCF4, NCK1, NCK2, NCKIPSD, NCOA3, NCOR2, NDFIP2, NDRG1, NDUFS1, NECAB2, NEDD4L, NEK9, NELFB, NEXN, NF2, NFATC2, NFKB1, NFKB2, NFKBIA, NFYA, NFYB, NGFR, NHERF1, NHERF2, NID1, NIF3L1, NINL, NIPSNAP1, NIPSNAP2, NMI, NMT2, NOD2, NOL3, NONO, NOP2, NOTCH2, NOTCH3, NPAS2, NPM1, NR0B2, NR1D1, NR1H2, NR1H3, NR1I2, NR3C1, NRIP1, NSMAF, NT5DC2, NUCB2, NUCLEOLIN, NUDT18, NUMB, NUP93, NXPH3, OGT, OPTN, ORC1, OSBPL5, OTUD4, P2RX7, P4HB, PA2G4, PABPC1, PABPC4, PACS1, PACSIN3, PAFAH1B2, PAK1, PAK1IP1, PAK3, PAPPA, PARD3, PARD6A, PARD6G, PARG, PARK7, PARP1, PARVA, PAX3, PAX6, PBX2, PC, PCCB, PDE4B, PDE5A, PDE9A, PDGFRB, PDIA2, PDRG1, PEBP1, PELI1, PELI2, PEX19, PF4, PFKL, PGAM1, PGK1, PGR, PGRMC1, PHB2, PHF21A, PHGDH, PHYHIP, PIAS3, PICALM, PIK3C2B, PIK3CD, PIK3CG, PIK3R1, PIK3R2, PIN1, PIP5K1A, PKD2, PKN1, PKP2, PKP4, PLAG1, PLAU, PLCB1, PLCB3, PLCG1, PLCG2, PLD1, PLEKHO1, PLG, PLP2, PLPP3, PLXNC1, PML, PNKP, PNMA1, POLD1, POLR1E, POLR1G, POLR2A, POLR2F, POLR2L, POLR3D, POLR3F, POU2F1, POU2F2, PPARD, PPARGC1A, PPFIA3, PPFIBP2, PPIA, PPID, PPL, PPM1A, PPP1CA, PPP1R9B, PPP2R1A, PPP2R2B, PPP2R5A, PPP3CA, PRC1, PRDX1, PRDX3, PRDX6, PRG2, PRKCA, PRKCD, PRKCI, PRKCQ, PRKCZ, PRKD1, PRKD2, PRKDC, PRKN, PRKRA, PRMT5, PRNP, PROX1, PRPF40A, PRTN3, PSAT1, PSEN1, PSIP1, PSMA3, PSMA6, PSMB5, PSMC6, PSMD13, PSME2, PSME3, PSPC1, PTBP1, PTH1R, PTK2, PTPN2, PTPN22, PTPN6, PTPRC, PTPRO, PTPRU, PTPRZ1, PTS, PTX3, PXN, QTRT2, RAB1A, RABGEF1, RAC1, RACGAP1, RAD51, RAD9A, RAF1, RAG1, RAI14, RALBP1, RALGDS, RALY, RAPGEF1, RAPGEF4, RASA1, RASGRP1, RASIP1, RBBP4, RBBP6, RBBP8, RBL1, RBM7, RBM8A, RBP1, RCC2, RCN2, RELA, RELB, REPS1, RFC1, RFX3, RGS16, RGS20, RIBC2, RIF1, RIN1, RIN2, RIN3, RIPK2, RIPK3, RIT2, RLIM, RNF11, RNF111, RNF138, RNF2, RNF25, RNF41, ROBO1, ROBO2, ROCK1, RPL10, RPL12, RPL18, RPL21, RPL3, RPL30, RPL38, RPL4, RPL6, RPL7, RPL7A, RPL8, RPN2, RPP38, RPS11, RPS13, RPS15A, RPS19, RPS20, RPS25, RPS27A, RPS6, RPS6KA1, RPS6KA3, RPS6KA5, RPS8, RPS9, RPSA, RRAS2, RUNX1, RXRA, RXRG, RYBP, RYK, RYR1, S100A13, S100A6, S100A8, SALL1, SAP18, SAP30, SART1, SATB1, SCARB2, SCIN, SCNN1A, SDC1, SDC2, SDC4, SEC61A1, SEC61A2, SELENOS, SEMA7A, SERPIND1, SERPINE1, SERPINH1, SERTAD1, SERTAD3, SERTAD4, SETD5, SF3A3, SF3B1, SF3B2, SFN, SFXN3, SH2B2, SH2B3, SH2D1A, SH2D3C, SH3BP1, SH3BP2, SH3PXD2A, SHANK1, SHANK2, SHD, SHMT2, SIAH1, SIN3A, SIN3B, SIRPA, SIRT1, SKA3, SKI, SKIL, SKP2, SLC11A2, SLC1A5, SLC25A22, SLC25A3, SLC25A4, SLC25A5, SLC3A2, SLK, SMAD1, SMAD3, SMAD6, SMARCA4, SMARCB1, SMARCC2, SMARCD2, SMARCE1, SMC3, SMC4, SMURF1, SNCA, SNIP1, SNRNP70, SNRPA1, SNRPD2, SNRPN, SNX1, SNX17, SNX2, SNX4, SNX6, SNX7, SNX9, SOCS1, SOCS3, SOCS6, SOD2, SORBS3, SORL1, SP1, SPARC, SPATA2, SPEF2, SPHK1, SPI1, SPP1, SPTA1, SPTAN1, SPTBN1, SQSTM1, SRC, SRCIN1, SRF, SRGAP1, SRGAP2, SRP14, SRP72, SRP9, SRSF1, SRSF10, SSBP1, SSR4, STAM, STAM2, STAP1, STAP2, STAT1, STAT2, STAT3, STAT4, STAT5A, STAT5B, STAU1, STC2, STK16, STK24, STK3, STK38, STMN1, STRBP, STRN3, STRN4, STUB1, SUCLA2, SUMO2, SUN2, SUV39H1, SVEP1, SVIL, SYK, SYN1, SYN2, SYNCRIP, SYNJ2, SYNPO, SYP, TAB1, TAB3, TAF1, TAF9, TAGLN2, TANK, TAOK2, TAOK3, TAP2, TAX1BP1, TBC1D19, TBK1, TBP, TCEANC, TCERG1, TCF4, TCP1, TEC, TERF1, TERT, TF, TFAP2A, TFG, TGDS, TGFB1, TGFB1I1, TGFB3, TGFBI, TGFBR1, TGFBRAP1, TGIF1, TGM4, TH, THAP12, THAP7, THEM6, THOC5, THRB, THY1, TIA1, TICAM2, TIFA, TIMP1, TIRAP, TLN1, TLN2, TLR2, TLR9, TMEM62, TMOD3, TMPO, TNFRSF10A, TNFRSF12A, TNFRSF13B, TNFRSF19, TNFRSF1A, TNFRSF1B, TNFRSF4, TNFSF12, TNIK, TNPO1, TNPO2, TOLLIP, TOM1L1, TOMM20, TP53, TP73, TPM3, TPP1, TRADD, TRAF1, TRAF2, TRAF4, TRAF5, TRAF6, TRAF7, TRAP1, TRAT1, TRIB3, TRIM21, TRIM27, TRIM29, TRIM32, TRIM37, TRIM5, TRIM6, TRIM63, TRIO, TRIP10, TRIP12, TRIP4, TRIP6, TRPC1, TRPC3, TRPC4AP, TRPC5, TRPM7, TSC22D3, TSG101, TSNAX, TTF2, TTLL12, TTLL5, TTN, TUB, TUBA1A, TUBA1B, TUBA4A, TUBB, TUBB2A, TUBB2B, TUBG1, TUBGCP4, TUFM, TULP4, TWSG1, TXN, TXNDC9, TYRO3, UACA, UBA1, UBE2D1, UBE2D2, UBE2D3, UBE2E1, UBE2E3, UBE2F, UBE2I, UBE2L3, UBE2N, UBE2O, UBE2U, UBTF, UBXN7, UCHL1, UFD1, UNC5CL, UNC79, URI1, USP15, USP26, USP33, USP53, USP7, VAPB, VAV1, VAV2, VAV3, VCP, VDAC1, VDAC2, VDAC3, VEGFA, VHL, VIM, VRK2, VTN, WAS, WBP11, WBP4, WDR1, WDR11, WDR77, WEE1, WFIKKN2, WFS1, WIZ, WNK2, WNT7A, WRN, WSB1, XPO1, XRCC5, YARS1, YBX1, YES1, YJU2B, YWHAB, YWHAE, YWHAH, YWHAQ, YWHAZ, ZBP1, ZBTB25, ZBTB8B, ZC3HAV1, ZCCHC8, ZEB2, ZFP36, ZFPM1, ZFYVE9, ZMYM2, ZMYND11, ZNF24, ZNF362, ZNF467, ZNF512B, ZNF592, ZNF655, ZNF768, ZNF8, ZP3

Column: 42003_2024_6066_MOESM8_ESM.xlsx-edges_in_inserted_nw-Unnamed_3
Genes (1749): A2M, AATF, ABCC8, ABCD1, ABCD2, ABI2, ABL1, ABLIM1, ABLIM3, ABR, ABRAXAS1, ACADVL, ACE2, ACIN1, ACKR3, ACKR4, ACTA1, ACTB, ACTG1, ACTG2, ACTN1, ACTR2, ACVR1B, ACVR1C, ACVR2A, ADAM10, ADAM15, ADAM19, ADAM23, ADAMTS1, ADAMTS4, ADAP1, ADCY8, ADCYAP1, ADORA2B, ADRA2A, ADRB1, AGO3, AGT, AIFM1, AIRE, AKAP1, AKAP12, AKAP6, AKAP8, AKT1, AKT2, AKT3, ALAS2, ALCAM, ALOX5, AMFR, ANAPC5, ANGPTL3, ANK1, ANKLE2, ANKRD13A, ANKS1B, ANTXR1, ANXA1, ANXA2, AP1B1, AP2A1, AP2M1, AP2S1, APAF1, APEX2, APH1A, APIP, APOA1, APOD, APOE, APOH, APP, APPBP2, APPL1, APTX, AQP3, AR, ARAF, ARHGAP15, ARHGAP17, ARHGAP29, ARHGDIA, ARHGEF1, ARHGEF2, ARHGEF9, ARID4A, ARID4B, ARID5A, ARL4D, ARNT, ARPC1A, ARPC2, ARPC4, ARPC5, ARRB1, ARRB2, ARSA, ASAP1, ASAP2, ASB1, ASCC2, ASF1B, ASXL1, ATAD3A, ATF1, ATF3, ATF4, ATG10, ATG12, ATG5, ATM, ATN1, ATP1A1, ATP1B1, ATP2A2, ATP2A3, ATP5F1A, ATP5F1B, ATP5F1D, ATP5PB, ATP5PO, ATP6V1E1, ATRX, ATXN10, ATXN7, AVEN, AXIN2, AXL, AZI2, B2M, BACE2, BACH1, BAD, BAG2, BAG3, BAG4, BAG6, BAIAP2, BAK1, BANP, BARD1, BBS1, BBS4, BBS7, BCAN, BCAR1, BCAR3, BCKDK, BCL10, BCL11B, BCL2, BCL2A1, BCL3, BCLAF1, BDNF, BGN, BHLHE40, BID, BIN1, BIRC2, BIRC3, BIRC6, BIRC7, BLNK, BMAL1, BMP1, BMP4, BMPR1B, BMPR2, BNIP3L, BRAF, BRCA1, BRCA2, BRF1, BRIP1, BRMS1, BRPF3, BRWD1, BST1, BTBD2, BTG2, BTK, BTRC, BUB3, BYSL, C1QBP, C21orf91, C3, C3AR1, C8orf33, CABIN1, CABLES1, CABLES2, CACNA1C, CACNA2D2, CAD, CADM4, CADPS2, CALR, CAMK2A, CAMK2D, CAND1, CAPN1, CAPN2, CAPRIN1, CAPZA1, CAPZB, CARD11, CARD14, CARD9, CASK, CASP3, CASP4, CASP7, CASP8, CASP9, CAST, CAT, CAV1, CAV2, CBLB, CBR1, CCDC186, CCDC33, CCDC59, CCDC88A, CCDC88B, CCDC92, CCL2, CCL21, CCL25, CCL3L1, CCN2, CCNA2, CCND1, CCND3, CCNE1, CCR5, CCT4, CD22, CD247, CD27, CD28, CD2AP, CD36, CD3E, CD40, CD44, CD46, CD47, CD53, CD55, CD63, CD74, CD81, CD84, CD8A, CD9, CDC20, CDC27, CDC40, CDH1, CDH2, CDK1, CDK11A, CDK16, CDK2, CDK4, CDK5, CDK8, CDK9, CDKL1, CDKN1B, CDON, CDS1, CDYL, CEBPA, CEBPB, CEBPG, CEBPZ, CELA1, CENPV, CEP126, CEP170, CEP72, CFAP57, CFDP1, CFL1, CFL2, CFLAR, CGN, CHD4, CHEK2, CHM, CHN1, CHN2, CHRDL1, CHRNA7, CHUK, CKAP4, CKAP5, CKB, CKMT1A, CLASP2, CLEC11A, CLEC3B, CLSPN, CLTA, CLTC, CLU, CLYBL, CMTM3, CNKSR1, CNMD, CNOT7, CNTFR, CNTN2, CNTN3, COIL, COL1A1, COL1A2, COL2A1, COL5A1, COMMD1, COMMD2, COMMD3, COMMD7, COMMD8, COPS5, CORO1B, CORO1C, COX6A1, CP, CPB2, CPE, CPN1, CPSF1, CR2, CREBBP, CRK, CRLF1, CRMP1, CRYAB, CSDC2, CSE1L, CSF1, CSF1R, CSF2RA, CSF2RB, CSF3R, CSK, CSMD2, CSNK1A1, CSNK1D, CSNK2B, CTBP1, CTF1, CTNNA1, CTNNBIP1, CTNND2, CTR9, CTSB, CTSD, CTSE, CTSG, CTSS, CTTN, CUL1, CUL3, CUL4A, CUL4B, CUL5, CUL7, CUTA, CXCL10, CXCL12, CXXC5, CYBA, CYBB, CYCS, CYFIP1, CYFIP2, CYLD, DAAM1, DAB1, DAB2, DAB2IP, DACH1, DAP3, DAPK1, DAXX, DBNL, DBT, DCAF7, DCTN1, DCUN1D1, DDB1, DDOST, DDR1, DDX39B, DDX3X, DDX56, DENND2B, DERL1, DFFA, DGKA, DGKZ, DHX36, DHX57, DICER1, DLD, DLG4, DLG5, DLGAP3, DLGAP4, DLL1, DLX4, DMAP1, DNAJA2, DNAJA3, DNAJC3, DNAJC7, DNASE1L2, DNM1, DNM2, DNM3, DNMT3B, DOCK2, DOCK8, DOK1, DOK2, DOK3, DRD3, DTX1, DUSP15, DUSP16, DUSP3, DVL1, DYNC1H1, DYNLL1, DYNLL2, E2F4, EBI3, ECE1, ECH1, ECM1, ECT2, EDC4, EDN1, EDNRB, EEA1, EEF1A1, EEF2K, EFNA1, EFNA2, EFNA3, EFNA5, EFS, EFTUD2, EGFR, EHMT2, EIF1AD, EIF2AK2, EIF2AK3, EIF3E, EIF3F, EIF4A1, EIF4A3, EIF4B, ELF2, ELF4, ELK3, ELMO1, ELP1, ELP2, EMP3, ENPEP, ENY2, EPB41L3, EPHA2, EPHA5, EPHA7, EPHB1, EPHB2, EPHB6, EPN2, EPOR, EPRS1, EPS8, ERAP1, ERAS, ERBB2, ERBB4, ERBIN, ERG28, ERLEC1, ERLIN1, ERN1, ESD, ESR1, ETFA, ETS2, ETV1, EVL, EXOC6, EXTL1, EZH2, EZR, F11R, F2, F2R, F3, FADD, FAF1, FAF2, FAM107A, FAM110A, FAM131C, FANCC, FANCL, FASLG, FASTK, FASTKD2, FASTKD4, FAT1, FBF1, FBXO11, FBXO33, FBXO34, FBXO7, FBXW11, FCER1G, FCER2, FCGR2B, FCHO1, FES, FFAR2, FGF1, FGF2, FGFR1, FGFR2, FGFR3, FGG, FGR, FHL2, FKBP1A, FKBP4, FKBP5, FLII, FLNA, FLNC, FLOT1, FLOT2, FLT3, FMOD, FN1, FNTB, FOXL1, FOXM1, FOXO1, FRS3, FSCN1, FUBP3, FURIN, FXR1, FXR2, FYB1, FYN, FZD9, G3BP2, GAB1, GAB2, GAB3, GABARAPL2, GABBR1, GABBR2, GAD1, GAS6, GBP2, GCN1, GDF10, GDF11, GDI1, GDI2, GFAP, GFM1, GGA2, GHR, GIGYF2, GIPC1, GIT1, GIT2, GJA1, GJA3, GJB1, GJB2, GLG1, GLMN, GNAI1, GNAI2, GNAO1, GNB4, GNG2, GNS, GOSR1, GP2, GPR37, GPRASP1, GPS1, GPS2, GRAP, GRB10, GRB2, GRB7, GRIA1, GRIA2, GRIN2B, GRIP1, GRIP2, GRIPAP1, GRK1, GRK3, GRK5, GRK6, GRM1, GRM5, GRN, GSK3B, GSN, GSTK1, GSTM3, GSTP1, GSTZ1, GTF2F2, GTF2IRD1, GTPBP3, GUCY1A2, GUSB, GXYLT1, H2AC17, H2AC20, H4C16, HABP4, HADHB, HAUS7, HBB, HBEGF, HCLS1, HDAC1, HDAC10, HDAC2, HDAC3, HDAC7, HDAC8, HDDC3, HDHD2, HECTD1, HES1, HES5, HEXA, HEXD, HEYL, HGF, HGS, HHEX, HIC1, HIPK2, HIVEP3, HK1, HLA-G, HLF, HMG20B, HMGA1, HMGB2, HMGN1, HNF1A, HNRNPA0, HNRNPA2B1, HNRNPC, HNRNPDL, HNRNPF, HNRNPH2, HNRNPK, HNRNPR, HNRNPU, HOMER1, HOMER2, HOMER3, HOPX, HOXA1, HPN, HPRT1, HRAS, HSBP1, HSD11B1, HSP90AA1, HSP90AB1, HSPA1L, HSPA2, HSPA5, HSPA8, HSPB1, HTRA2, ICAM1, ICMT, ID2, ID3, ID4, IFI16, IFIT1, IFNAR2, IFNGR2, IGF2BP2, IGFBP3, IGFBP5, IGFBP7, IGSF21, IGSF8, IKBKG, IKZF1, IKZF3, IL12RB1, IL13RA2, IL15RA, IL18RAP, IL1B, IL1R1, IL1R2, IL1RAP, IL1RN, IL23R, IL2RB, IL33, IL33R, IL4, IL4R, IL6ST, IL7R, ILF2, ILF3, INA, INAVA, ING4, INHBA, INHBB, INPP4A, INPP5D, INSR, IPO5, IPO7, IPO8, IQGAP1, IQGAP2, IRAK1, IRAK2, IRF1, IRF2, IRF3, IRF4, IRF5, IRF7, IRF8, IRF9, IRS1, ISG15, ITCH, ITGA3, ITGA4, ITGAL, ITGB1BP1, ITGB2, ITGB3, ITGB4, ITGB5, ITGB6, ITGB7, ITGB8, ITIH4, ITK, ITM2B, ITM2C, ITPK1, ITPR1, JAK2, JPH3, JUN, JUND, JUP, KALRN, KAT2A, KAT8, KBTBD7, KCNB2, KCNIP3, KCNIP4, KCNJ11, KCNMA1, KCTD12, KDM1A, KDR, KEAP1, KHDRBS1, KIF13A, KIFC2, KIT, KITLG, KLHL1, KLHL12, KLHL20, KLHL22, KPNA2, KPNA3, KPNB1, KRT1, KRT14, KRT17, KRT5, KRT6A, L1CAM, LAG3, LAIR1, LAMC2, LAPTM5, LAT2, LCAT, LCK, LCP2, LDB1, LDLRAP1, LEFTY2, LEP, LIFR, LIMA1, LIMS1, LLGL1, LMNA, LMNB1, LMO2, LMO7, LNX1, LPCAT1, LPL, LRP1B, LRP8, LRPAP1, LRPPRC, LSM4, LTBP1, LTBP3, LTBP4, LTBR, LUC7L2, LURAP1, LUZP1, LY9, LYN, LYZ, LZTR1, LZTS2, MACIR, MACROH2A1, MAD1L1, MAGI2, MAN2A2, MAP2, MAP2K1, MAP2K4, MAP2K5, MAP2K7, MAP3K1, MAP3K11, MAP3K14, MAP3K2, MAP3K5, MAP3K8, MAP4K2, MAP4K4, MAP4K5, MAPK1, MAPK11, MAPK12, MAPK13, MAPK15, MAPK3, MAPK7, MAPK8, MAPK8IP1, MAPK8IP2, MAPKAPK2, MAPKAPK5, MAPRE1, MAPRE3, MAPT, MATK, MATR3, MAX, MBD2, MBP, MCC, MCCC2, MCL1, MCM5, MCRIP2, MDFI, MDK, MDM2, MDM4, MECOM, MECP2, MED12, MED13, MED14, MED23, METAP2, MEX3D, MICAL1, MIER1, MIF, MKI67, MLH1, MME, MMP14, MMP3, MMP8, MNAT1, MPDZ, MPIG6B, MPO, MRM3, MRPS25, MSN, MTA1, MTA2, MTCL1, MTDH, MTF2, MTIF2, MTPN, MUC13, MVB12A, MXD1, MYB, MYBBP1A, MYC, MYD88, MYH10, MYH14, MYH9, MYL12A, MYL6, MYLK, MYO10, MYO1A, MYO1B, MYO1C, MYO3A, MYO6, MYOC, NAA16, NADK, NAE1, NASP, NBEA, NBL1, NBN, NCF1, NCF2, NCK1, NCK2, NCKIPSD, NCOA3, NCOA7, NCOR1, NCOR2, NCSTN, NDFIP1, NDFIP2, NDRG1, NDRG2, NDUFS1, NECAB3, NEDD4L, NEK6, NEK8, NELFB, NEU3, NEXN, NFATC2, NFE2L2, NFKB1, NFKB2, NFKBIA, NFKBIB, NFKBIE, NFRKB, NGFR, NHERF1, NHERF2, NID1, NINL, NIPSNAP1, NIPSNAP2, NLK, NLRC3, NMI, NMT2, NOD2, NOG, NOL3, NONO, NOS2, NOS3, NOTCH3, NPHS1, NPM1, NR0B2, NR1D1, NR1H2, NR1H3, NR3C1, NRIP1, NSMAF, NT5DC2, NUAK2, NUCB2, NUCLEOLIN, NUDT11, NUDT18, NUDT5, NUFIP1, NUMB, NUP93, NXPH3, OCRL, OGN, OGT, OPRD1, ORC1, ORC2, OSBPL5, OSMR, OTUD4, OXSR1, P2RX7, P4HB, PA2G4, PABPC1, PACS1, PACSIN3, PAFAH1B1, PAK1, PAK1IP1, PANX1, PAPPA, PARD3, PARD6A, PARD6G, PARG, PARK7, PARP1, PARP12, PARP2, PAX3, PAX6, PC, PCCB, PCDH1, PDCD11, PDCD6IP, PDE4B, PDE5A, PDE9A, PDGFA, PDGFRB, PDIA2, PDPK1, PEBP1, PELI1, PELI2, PEX19, PEX6, PF4, PFDN4, PFKL, PFKP, PGAM1, PGR, PGRMC1, PHACTR2, PHB2, PHF1, PHF21A, PHGDH, PHPT1, PHYHIP, PIAS1, PIAS3, PICALM, PIK3C2B, PIK3CA, PIK3CD, PIK3CG, PIK3R1, PIK3R2, PIK3R3, PIN1, PIP5K1A, PIP5KL1, PITPNA, PIWIL2, PKD2, PKN1, PKN2, PKP2, PKP4, PLAA, PLAG1, PLAT, PLAU, PLCB1, PLCB3, PLCE1, PLCG1, PLCG2, PLD1, PLD2, PLEKHG2, PLEKHO1, PLG, PLK4, PLP1, PLP2, PLPP3, PLTP, PLXNB1, PLXNC1, PML, PNKP, PNMA1, PNMA2, POLD1, POLR1E, POLR1G, POLR2A, POLR2J, POLR2L, POLR3C, POLR3D, POLR3F, POLR3K, POU2F1, POU2F2, POU3F3, PPARD, PPFIA3, PPFIBP2, PPIA, PPL, PPM1A, PPM1G, PPP1CA, PPP1R14A, PPP1R9B, PPP2R1A, PPP2R1B, PPP2R2B, PPP3CA, PPP3CB, PPP3CC, PPP6R3, PRC1, PRDX1, PRDX2, PRDX5, PREB, PRG2, PRICKLE3, PRKAB2, PRKACA, PRKAR1B, PRKCA, PRKCB, PRKCD, PRKCI, PRKCQ, PRKCZ, PRKD1, PRKD2, PRKDC, PRKN, PRKRA, PRMT5, PRNP, PRP4K, PRSS23, PRTN3, PSD4, PSEN1, PSIP1, PSMA5, PSMA6, PSMB3, PSMB5, PSMD11, PSMD4, PSME3, PTAFR, PTBP1, PTGS2, PTH1R, PTHLH, PTK2, PTP4A3, PTPN12, PTPN13, PTPN18, PTPN2, PTPN22, PTPN6, PTPN9, PTPRC, PTPRF, PTPRJ, PTPRK, PTPRO, PTPRR, PTPRZ1, PTX3, PWP1, PXN, PYCARD, QPCTL, QTRT2, RAB11A, RAB13, RAB14, RAB1A, RAB2B, RAB33B, RAB3B, RABGAP1, RABGEF1, RABGGTA, RAC1, RACGAP1, RAD51, RADIL, RAG1, RAI14, RALBP1, RALGDS, RALGPS1, RALY, RAPGEF1, RAPGEF4, RASA1, RASAL2, RASGRP1, RASIP1, RASSF5, RB1, RBBP4, RBBP6, RBL1, RBM8A, RBP1, RCC2, RCN2, RCOR1, RCVRN, RDX, RECQL4, RECQL5, RELA, RELB, REPS1, RFC1, RFTN1, RFX3, RGS16, RGS20, RHOU, RIBC2, RICTOR, RIF1, RIGI, RIMS1, RIN1, RIN3, RINT1, RIOK3, RIPK2, RIPK3, RIT1, RIT2, RLF, RLIM, RNF11, RNF111, RNF138, RNF185, RNF25, RNF41, RNF5, RNF8, ROBO1, ROBO2, ROCK1, ROCK2, RORA, RPA2, RPL10, RPL12, RPL18, RPL19, RPL21, RPL3, RPL30, RPL38, RPL4, RPL6, RPL7, RPP38, RPS11, RPS13, RPS15A, RPS20, RPS25, RPS6KA5, RPS8, RPS9, RPSA, RRAS2, RSPH3, RTKN, RTN4, RUNX1, RUSC2, RXRA, RXRG, RYK, RYR1, S100A13, S100A6, S100A9, S1PR1, SALL1, SAMD8, SAP18, SARS2, SART1, SASH3, SATB1, SCARB2, SCIN, SCMH1, SCRIB, SCTR, SCYL3, SDC1, SDC2, SDC4, SEC61A1, SEC61A2, SELENOS, SEMA7A, SENP2, SEPTIN11, SEPTIN2, SEPTIN4, SEPTIN5, SERINC1, SERPINA3, SERPIND1, SERPINE1, SERPINF2, SERPING1, SERPINH1, SERTAD3, SERTAD4, SET, SETD5, SETDB1, SF3B1, SF3B2, SFN, SFXN3, SH2B2, SH2B3, SH2D3C, SH3BP1, SH3BP2, SH3PXD2A, SHANK2, SHARPIN, SHC2, SHC3, SHC4, SHD, SHMT2, SHROOM2, SIN3A, SIN3B, SIRPA, SIRT1, SIRT2, SKI, SLC25A10, SLC25A11, SLC25A22, SLC25A3, SLC25A4, SLC25A5, SLC2A4, SLC3A2, SLC7A5, SLC9A2, SLK, SMAD1, SMAD3, SMAD5, SMAD6, SMARCA4, SMARCB1, SMARCC2, SMARCD2, SMARCE1, SMC3, SMURF1, SNAP29, SNCA, SNCB, SNIP1, SNRNP200, SNRNP70, SNRPD2, SNTA1, SNX17, SNX2, SNX4, SNX6, SNX7, SNX8, SOCS1, SOCS3, SOCS6, SOCS7, SOD2, SON, SORBS3, SORL1, SOS1, SOX10, SP1, SPARC, SPATA2, SPEF2, SPHK1, SPI1, SPON1, SPP1, SPRED1, SPRED2, SPTA1, SPTAN1, SPTBN1, SQSTM1, SRC, SRCIN1, SRF, SRGAP1, SRGAP2, SRP14, SRP72, SRP9, SRRT, SRSF10, SSBP1, SSR4, ST14, STAM2, STAP1, STAP2, STAT1, STAT2, STAT3, STAT5A, STAT5B, STAU1, STK16, STK24, STK3, STMN1, STRBP, STRN3, STUB1, STXBP1, SUN2, SUPT3H, SUZ12, SVIL, SYK, SYN1, SYNCRIP, SYNJ1, SYNJ2, SYNPO, SYP, SYT11, TAB1, TAB3, TACC2, TACC3, TADA2A, TAF1, TAF2, TAF9, TAGLN2, TANK, TAOK2, TAOK3, TAP1, TAP2, TAPBP, TBC1D17, TBC1D19, TBC1D4, TBK1, TBKBP1, TBL3, TBP, TCAP, TCEAL8, TCEANC, TCP1, TEC, TERF1, TERT, TF, TFAP2A, TFDP2, TFG, TFRC, TGDS, TGFB1, TGFB3, TGFBI, TGFBR1, TGFBRAP1, TGIF1, TGM4, TH, THAP12, THOC5, THRB, THY1, TIA1, TIAL1, TICAM2, TIFA, TIMP1, TIRAP, TLE2, TLE5, TLK2, TLN1, TLN2, TLR1, TLR2, TLR3, TLR4, TLR9, TMED1, TMEM109, TMEM62, TMOD3, TMPO, TNC, TNFRSF12A, TNFRSF13B, TNFRSF18, TNFRSF19, TNFRSF1A, TNFRSF1B, TNFRSF21, TNFRSF4, TNFSF12, TNIK, TNIP1, TNPO1, TNPO2, TNRC6B, TOB2, TOLLIP, TOM1, TOMM20, TOMM70, TOP2B, TOPBP1, TP53, TP53BP2, TP63, TP73, TPM3, TPP1, TPR, TPX2, TRADD, TRAF1, TRAF2, TRAF4, TRAF5, TRAF6, TRAM1, TRAP1, TRIB3, TRIM11, TRIM24, TRIM27, TRIM28, TRIM29, TRIM32, TRIM37, TRIM39, TRIM6, TRIP11, TRIP12, TRIP4, TRIP6, TRPC1, TRPC3, TRPC4AP, TRPC5, TRPM7, TSC22D3, TSG101, TSKU, TSNAX, TSPAN4, TSR1, TTLL12, TTLL5, TUB, TUBA1A, TUBA1B, TUBA4A, TUBB, TUBB2A, TUBB2B, TUBB4A, TUBG1, TULP1, TULP4, TWSG1, TXN, TYRO3, UACA, UBA2, UBASH3B, UBE2D1, UBE2D3, UBE2F, UBE2I, UBE2K, UBE2L3, UBE2N, UBE2U, UBR1, UBR5, UBTF, UBXN10, UBXN7, UCHL1, UFD1, UNC5CL, UNC79, UNG, USP15, USP22, USP33, USP53, USP6NL, USP7, VAV1, VAV2, VAV3, VCL, VDAC1, VDAC2, VEGFA, VHL, VPS37B, VRK2, VSIR, VTN, WAS, WBP11, WDR1, WDR11, WEE1, WFIKKN2, WFS1, WIZ, WNK3, WNT2B, WNT5B, WNT7A, WRN, WSB1, XIAP, XPO1, XPO5, XRCC5, XRN2, YARS1, YBX1, YJU2B, YME1L1, YWHAB, YWHAE, YWHAH, YWHAQ, YWHAZ, ZBP1, ZBTB25, ZBTB7B, ZC3HAV1, ZDHHC16, ZDHHC4, ZEB2, ZFAND5, ZFC3H1, ZFHX3, ZFP36, ZFPM1, ZFYVE9, ZHX1, ZMYM2, ZMYND11, ZNF148, ZNF24, ZNF274, ZNF467, ZNF512B, ZNF655, ZNHIT1, ZP3
